Paper: PMC12721125 (part 46 of 164)
Source: Rummagene, which extracts columns of genes from supplementary tables. Genes are given as human symbols even where the study used another organism, and not in the table's order.

Column: peerj-13-20467-s006.xlsx-c5_go_v2023_2_Hs_symbols-Unnamed_110
Genes (1400): CFAP74, CXCL12, HSPA8, CCDC61, CENPH, CD276, WNT3, CD2AP, PTGS2, CFP, ASTN2, IMPA1, HM13, ATP2C1, TGFBR2, SLC25A5, MSH2, PLBD1, SERPINF2, KLF15, TPM3, ATP6V0D2, CNTNAP2, MORC2, ARHGEF5, TYRP1, ERCC3, ZDHHC21, VCPIP1, PPP2R1A, HIF1A, RAB7B, EDEM2, ZPR1, CACNB1, STX1A, SWAP70, PTTG1IP, SLC12A2, HJURP, SKI, STK33, LCLAT1, PTK2B, CYBB, FBXW8, REL, MYO9A, RPGRIP1L, KCNQ3, MPC2, CSH1, PLA2G5, GBGT1, KCNQ5, ZNF622, ASTN1, CCDC88A, SLC46A1, CDYL, LAMB2, HSP90AA1, PPP1R13L, CSNK1A1, SNCA, ECHDC3, PPP1R12B, NTSR1, UCN, EMC10, SCP2, FKBP5, TRIB1, DENND6A, P2RX1, HHLA2, EPOR, CHMP5, SLC5A10, NOG, FFAR4, CALHM3, MAP1A, SFRP2, ARHGAP9, NR5A1, WNT5A, DMPK, CYP11B1, BMP4, H4C16, OR13H1, RPL30, CTSZ, RPL36AL, NBR1, RIGI, PFKFB2, HSF1, PRSS55, CLCN5, CEACAM5, CRIPT, TEX101, RBP4, BMI1, CDH1, KCNB1, BICD1, KCNV1, MYL9, TOX, RAB21, CDC42EP2, CCR1, PTPRF, PPARA, SASS6, DNM1L, CLEC4E, EID3, SLC17A8, PIGP, BLOC1S1, FAM107A, AXIN1, FAIM, SLC26A6, FSHB, SMARCA4, DACT3, CASP9, KDM3B, SPIRE1, LILRA2, IL2RA, CAV3, ZNF304, DLX5, SLC24A5, CLPB, CEP43, RAB43, RALGDS, THBD, MDH2, PAQR3, TP53, FCHSD1, TGFB1, SLC16A10, DNAI1, UBTFL1, RARG, TBR1, SPRY3, CHMP4C, BPIFA1, IKZF3, TMEM178A, FGD3, DND1, PCK1, C2CD5, ZNF205, ATP5PD, NSMAF, SLC38A3, GJA1, F5, BTBD18, APP, EID2, GPR15LG, CCL19, XIAP, CLK1, ODAPH, TIMM50, ENSA, ATL3, BBS7, HMGCLL1, CACNA1C, HDAC6, VDAC2, SIRT4, ZFYVE27, IL2, PVR, RPL23, ARPC3, AOAH, PSMD13, SPAM1, TNFRSF19, CPN1, SLC6A2, SLCO3A1, OPRK1, RAB7A, SMARCC1, KCNQ1, NRG3, KCNG4, KDR, HSPA1B, ATP1A3, CEBPE, CCR2, MET, SVBP, PAFAH1B1, OR13C3, DPP6, MTA2, ARMCX5-GPRASP2, ZKSCAN3, BBS5, GBP2, BECN2, FOLR1, SHC4, COL27A1, CUL9, HES1, LIN7A, CYP1A1, ARRB1, NOX4, PITPNM3, STAT6, CD24, EP300, CFAP96, SIK1, BHLHE40, RBM22, C3, PIK3CG, AXL, PAXIP1, ESRP1, IL4, REEP6, IPO4, CRK, NCAPD3, CYP1A2, PJA2, FAT3, CHRNA7, GYPA, YBEY, NABP1, DBF4B, GARNL3, PPFIA1, HLA-F, ZNF830, SLAMF1, DACT1, SUSD4, BTNL8, LPAR1, LGALS3, NDUFA7, EXTL3, ENPEP, PAK1, GATA2, ATP6V1F, SLC8A3, PLEKHG5, SOCS3, RAB11FIP2, CSNK1D, NGFR, ORM1, TRIM36, DAG1, ZNF365, CCL5, CNGB1, ARF1, NDRG2, RPP38, TBC1D20, AKR1C4, GID8, FGFR2, CADM2, DRC1, SLC26A8, RPS8, SUN1, TF, TBX1, LTA4H, SERGEF, CITED2, CRYBB2, CTSD, NSUN2, SERPINA9, TRPC3, ZFYVE28, SPTBN4, CBARP, PIBF1, EPHA5, SEMA4C, FBXL16, SLC17A1, VAMP2, LPGAT1, TBPL1, NDUFAB1, TMEM108, IFNG, LSM4, CCR7, FLOT1, CDKN2B, OLFM1, PPM1D, KDM4D, MARCO, CCKAR, CHMP4B, PHF8, AQP9, ATP1A1, CAB39, LMNA, SEMA3E, ZBED3, SFRP1, PRKAB1, RRAD, IHH, HIPK3, ZC3H12A, ADCY1, CNOT2, SMC3, GNG8, LRRC8D, RAB9B, CPB2, RAD52, THOC3, GNA13, GPAT2, BOLL, BRD2, CERT1, CD40LG, SNPH, EPAS1, SDHA, SERPINF1, DTL, UQCRQ, CHD4, SOCS5, DCK, SOX17, NELL2, CTSG, DEAF1, NFE2L2, BRINP3, IREB2, XBP1, CHRND, BCCIP, PDGFB, IDO1, SLC25A2, IFT140, NEK2, GALNT3, INTS9, NDUFA11, CFAP20, COL18A1, CIMAP1A, EIF2A, LIMK2, PTGES3, CTSL, DHX33, CDC42BPB, TRPV1, SLC25A16, TPR, CELF1, DHX9, SUCLG2, GSC, IL6, MYB, AUP1, CTNNA3, MICA, PLAA, GNB1, COL4A6, BTBD7, YOD1, CDC16, BTLA, PTPN11, ELOVL4, GOSR1, HK2, SOX4, DMD, PIKFYVE, SERPINA5, NIPBL, FXR1, TRPC4AP, CXCL13, RELA, CNOT4, PLA2G4A, DISC1, FGFR1, NDUFS6, KCNIP1, GNGT1, IQCF1, IL12A, RAC2, GPR174, DSC2, SULT1A3, GRIN2D, PLEKHA8, MAPK3, PPP1R13B, CASP8, TYROBP, DTWD2, KRTAP12-1, PLCG2, IL27RA, HERC1, RNF157, VSTM2A, TWF2, MC3R, MATN1, ATN1, NDUFC1, INPP5K, MRPS7, LPAR2, MATN3, PLOD2, MEPCE, METTL16, CCN2, SCNN1B, RBM15B, ZBTB7A, PRSS2, RHEB, ATOH7, SLC39A6, CTSB, LIPK, PTBP2, FZD4, CX3CL1, NDUFB10, MAOB, NUDT12, GPER1, MLLT1, POLN, SIRT1, NOD1, CAPN3, MTOR, OR8J2, CHAMP1, TRIB3, DDR2, HCAR1, CXADR, CPT1A, HRH3, CDC6, CARM1, RIPK2, CLEC3B, CHMP7, GIMAP8, PCDH17, IGF2BP2, HCLS1, LRP2, TRIOBP, TNFRSF1B, PPP3CA, GSK3B, LRFN4, MRPS6, DDX3X, IFI27, DUSP10, GATA3, CALM3, GRM1, EZR, TNFAIP6, BAIAP3, MAPK8, FYN, ZMYM2, EPO, GH1, MYOM1, SGTA, CD3G, MINK1, IFNA13, CLDN14, ERBB3, SALL4, TERF1, RBP7, POPDC1, NKX2-2, RHBDD3, CAPRIN2, C3AR1, TUBGCP4, MCM8, DROSHA, UCHL3, SMCHD1, TREX1, DHX29, BRAF, CDK11A, MT3, SCN3B, TMEM53, TAF10, SNX7, ZMYND10, MYD88, LDOC1, EIF4G2, AUTS2, DPF3, B3GAT3, DLX2, MPL, CFL1, BAG4, NOTCH2, TRIM44, PTPRJ, SRD5A1, IL6R, ZNF598, FIS1, OPN1MW2, WDR76, VEGFA, DEK, MICAL1, DIS3L2, CSPP1, LAT, SLC2A5, RDH13, BMP7, SHLD3, TP63, ATP6V1C2, C3orf62, HASPIN, PRKAG1, GMPS, DEFA1, NME1, GHRL, MPIG6B, IL17F, GPC3, CDK8, SNX6, CDH11, COL4A3, BICD2, GALNT12, MAD2L1, CORO1B, HPS4, IL13, RHPN1, ENTR1, HABP4, CHAF1A, COX19, ODF2L, SLC12A4, BCL11A, CLDN5, USP53, SP3, RAD23A, ITGAM, SEMA4F, GATA4, METTL5, TPBG, IL21, KIF26B, FFAR3, CHEK2, PI15, SPEM1, FURIN, KCNJ1, ITGB1BP1, IRS1, NPR2, DOCK7, CNOT11, RAET1E, NOTCH4, CGN, TBX5, RAMP1, FCGR1A, GNL1, GJD3, KAT6B, HSD17B3, BRPF3, NARS2, OPN1MW3, GCNT4, CAP2, SLC9A9, METTL3, SIRT6, JAKMIP2, GLYATL2, PPP3R1, GABRP, TRIM27, NIN, ITGA8, HSD17B10, RAPGEF3, MAP3K7, XKR8, PUS3, KICS2, STAG3, TAF9, CLASP2, CD38, IL20RA, CR2, KRT79, SMARCD1, FGR, SNX10, DNAI4, NFRKB, BCL2L10, JADE1, USP7, EPB41L2, MEF2C, TNIP2, SORT1, CCNT1, HNF4A, RUNX1T1, OTOR, GUCY2D, CRYAB, GRIP2, DDIT4, OPHN1, CD47, ROBO2, SLC25A32, CXCL1, BATF, MAP2K2, PRXL2B, FGG, GDF7, PTCD3, SF3B1, HTR2B, NDE1, RIN2, CCL24, NCEH1, KCNJ16, OTULIN, KIF3B, FN1, SRMS, KLHL9, GREM1, CACNA1D, CCL3L1, KCNK6, RAB3C, CHRM4, BOLA2, BDKRB1, DLAT, ICAM5, SCAF8, ARRDC1, DPPA2, CDK5R2, SCGB3A1, CLIC2, PTK2, CDH13, TUFM, CEBPG, GRP, PIK3CB, GABRA3, DCXR, RPS4X, RPLP0, LAS1L, TACR1, NFATC1, BSG, ANO6, REST, CCNF, IL23R, ATP11B, CD1C, CDC14C, LEF1, TMED3, GCNT1, DDX21, RPH3AL, MAPK1, CCL3, SPI1, HNF1A, FOXO4, PRDM9, PLA2G2A, CHMP1B, COL2A1, MCOLN2, CHRM3, VPS37A, PLA2G6, TENT5A, IRX5, UGT8, VPS33A, POU4F1, RPL27, CDC14B, STMN1, BIN1, CCL13, CP, LAMB3, PARP15, EOMES, PML, PPP6C, ATMIN, MAP4K1, C1QBP, FFAR2, GCLC, MCCC1, GSK3A, RAB12, PEX2, SELENOT, SGCD, CAPN1, HOXA3, CLCA4, GSTM2, PRKAA1, CUL3, BAD, AKT1, GRIA4, EGR1, LYSET, CDKN1B, RASIP1, ARHGAP32, SLC43A2, AQP1, PHLDB2, HDAC9, SLC25A44, WDR45B, DLG5, SOST, EPHA4, SENP3, CYP3A5, TOP1, FAXDC2, DGKH, SDC1, COMP, NMT1, NEDD4, CARD8, CTNNA2, SLC38A2, EPN1, DSP, NKAP, SELENBP1, IL18, ITGA3, B2M, NDRG1, MED1, MLYCD, SMAD3, ARHGAP1, CCN6, BMP6, LYPD1, EXOSC3, LPCAT3, ATCAY, FOXA1, CASP2, KCNAB1, CD63, ME1, RGS14, THEMIS2, CALM2, ATP5PF, PSEN1, GPX4, MAD2L2, IKBKE, EPB41L4B, TMEM41B, ASAP3, AURKAIP1, GPRASP3, RNF144A, BBC3, SERPINE2, JAML, KIF2B, TBX2, CSNK2A1, RASGRP1, RPS6KA1, KCTD3, SLC22A13, DAPP1, SERPINE1, CSTF3, CARD14, CDK17, FBXO5, EPHA1, NOD2, FLNA, H2AX, EIF6, PLXND1, PPP4R3B, BOP1, CHRNB2, SLC4A9, AMBRA1, ARHGAP42, UNC13B, KIRREL1, BASP1, GABRA5, CYB561A3, TICRR, GCC1, STAT5B, IFT88, TYK2, CYP1B1, FOXH1, CYP7B1, ENOSF1, EFNB3, GFER, OMA1, NPPA, CD33, DLG1, PLCG1, CEP135, DDX52, SMARCD3, AMACR, SLC18A2, SEMA3D, INTS3, FASN, USP36, LGMN, PLXNA3, FTCD, MEGF8, HBG2, BEST3, SEC14L1, FAM3D, HNRNPU, DAGLB, MPP3, INSIG1, IL12B, ARSL, NIFK, CCDC178, KCNJ10, COX7B, FOXD1, BCL2, SLC9A4, CLSTN2, DLD, PF4, PALLD, S100A14, OGT, DIRAS2, LAMA2, EIF2AK3, KCNA5, TIFAB, KCNE1, LIPT1, STAT1, MAPT, DEFB1, NTRK3, N4BP1, HDGFL2, ENG, HAS2, CRBN, NXF3, HLA-DQA2, PTPRT, NDUFA9, CDK2AP2, SLC25A51, BBS4, S100A8, SPAG17, EPHB2, CDC25B, OR2A2, CHODL, CDC42, RAMP3, TLR9, BPGM, DRD4, DDX20, SLC5A1, INAVA, TYR, VIP, MYO9B, SCN8A, CD4, RBSN, KCNJ8, GFAP, PTN, UBQLN1, PICK1, TRAPPC12, CALCR, RBM42, PSENEN, RASL11B, CDKN2A, MAK, CDCA8, NEDD9, PRELID1, CCNK, UBE3A, CEL, GPAM, DAXX, CRHBP, GPR68, LTBP3, VNN1, UMOD, LUC7L3, IBTK, PTH1R, NCAPD2, MDGA1, CASQ1, TMED10, PCK2, NOX5, BTAF1, B3GALT4, TFIP11, STT3B, TNFRSF1A, CRY1, MYL3, KAT7, FCHO2, PDE6A, RPS3, BRK1, PTGER4, MOV10L1, CHRNA4, AFP, NEURL1, GPI, EML3, SNAPC3, FBXW4, CCDC88B, KRT2, BCL10, POP4, SH2B3, FGF12, CEBPA, JAK2, TRMT2A, ELP5, IFNA21, BANF1, GBA2, LARGE1, LOXL3, MAPK15, CDK3, LEP, CCND1, RAB11A, FOXO1, EGFLAM, ADH1B, L3MBTL1, GBF1, SYT1, RACK1, UBXN8, FLCN, RAP1B, TXK, POLA1, AXIN2, NTAQ1, FBP1, CAPN10, GAPDH, SLC26A7, RC3H1, CFL2, ATOH1, PCID2, CTTN, FCER1G, COBL, PARD6B, MEAF6, INO80, HLA-DRB3, IL38, OTOF, RFPL1, SAG, SLC4A4, EGFR, MIF, MT-CO2, FGF2, INHA, NDUFV3, BCL11B, MAP2K5, CCN1, KLRF2, EDN2, ARHGEF2, DCAF1, STAT4, DPEP1, NRDC, LGALS9B, BCHE, SMARCA5, USP42, PPME1, MSX1, LAMTOR5, FNIP2, F2RL3, DRD3, ATP6V0A2, CBFB, GAS2L1, POSTN, TENT4B, RPL9, PARG, DTX3L, HOXA2, EREG, GBA1, HOXD3, CEACAM1, GABRR2, DVL1, GALNT4, FXYD6, TRPC5, PLA2G2F, HMGB2, HNRNPD, ATP5F1A, EIF2AK4, TPI1, CCNG2, REM1, CSAD, NRAP, UIMC1, RUNX2, GSTM1, HLA-DRB1, RPL39, PRKCD, SDC2, HRNR, HERC4, FCHO1, ATM, PTPRC, CORO1C, NDUFAF2, DNAJC10, TOB2, ZMPSTE24, SAMD8, CEMIP, CASP6, NPS, DAPL1, RPS27L, BRCA1, MAN2B1, CNN1, FLT1, MYH6, DPM3, EEF2K, RLN3, BMERB1, E2F7, TOMM22, PPIAL4D, FAF1, TOP2A, TBX3, TAOK2, UGT1A8, MVB12A, CENATAC, SELENON, IFNA4, ITGB3, DECR2, ITGAV, DSCAM, MACF1, CAMK1D, PRPF18, GGNBP2, NLRP5, FBN1, GASK1A, IFNA1, GPRIN1, RAD51AP1, OR1I1, ANXA7, SSUH2, HPRT1, PLCD3, ONECUT1, MDFIC, NES, JAG1, CABP1, TMEM63A, NR2E1, ATP6V0B, DAND5, MMP2, CHPT1, RAET1L, PARK7, CDK5, SLC25A11, MUL1, SLC27A6, SULT1C3, WWTR1, MARCOL, KCNIP4, ATAD3A, WNT11, TGS1, OARD1, STAU1, PPP3CB, ARRB2, KPNA3, SSNA1, EDNRB, IFNA5, ALG8, GLI3, ARHGEF19, SCT, ARL6IP5, DSTYK, MYH8, KCNE3, CRH, ERBB4, RBP3, ELOVL1, ARF3, ISCU, LIPA, TGFBRAP1, SP1, CSGALNACT1, PPP1R1B, LAMP1, CSF1, PADI4, ATP5F1B, SLC2A11, VPS16, PPIF, PIK3R2, GPIHBP1, GRM2, BRDT, SLC15A3, CPSF6, PARN, SLX1B, FAM3A, CHIT1, CARHSP1, EDN1, MEIS1, NUS1, B3GLCT, SOX21, PARP1, PDXK, PARP16, SNAP47, EXT1, KIF18A, ROR2, GAS6, ZC3H8, CACNG2, DMBX1, LRRTM2, PCDHAC1, CD8A, OFD1, GLI1, RIMS1, P2RX7, NAPG, GALR2, MMP8, SPEF2, LHX6, NPY5R, TRMT1L, TICAM1, CLCN1, MRPL3, EPHA2, RUFY4, PALS1, DNAJC1, PHOX2B, RPS6KB1, PYCARD, LIX1, CCDC63, NCCRP1, MYBBP1A, PIWIL2, PCYT2, LRRC39, RPL26, C8A, ETV5, SLC1A1, NOL3, KIF23, PGLYRP2, TWSG1, MAVS, SOX11, SPTBN1, DACH1, PLN, NUP62, ARF6, PPP2R5B, DMP1, CCNYL1, HBEGF, SOCS7, MPDZ, MCC, SRSF10, NR3C2, GOT2, GOLPH3, CCNA2, CACNA2D1, IL9, DHRS11, PEX3, TMEM107, NXN, SLC38A1, MIOS, TREM2, GPSM1, WNK3, NPPC, IFNW1, CIB1, SPN, MYO1E, SCN1B, BAZ1B, TNF, CASP3, SYT12, SCN1A, WNT1, FGF10, CCDC39, NUPR1, PLD1, S100A7, GNG3, HFE, CAV1, WNT3A

Column: peerj-13-20467-s006.xlsx-c5_go_v2023_2_Hs_symbols-Unnamed_111
Genes (1379): CTSC, SLC47A1, PSMC1, IRF4, EDNRA, BTNL9, EGLN2, EFNB2, AKT1, CHMP4C, IREB2, MICAL2, KCNJ10, SYVN1, RASD2, GUCA1A, TRPV4, OCSTAMP, TBX5, ASTN2, CDK9, SULT1A4, TMIE, SCN2A, IFT74, ESR1, ATP6V0E1, GJC2, STOM, CBFA2T3, GLP1R, GTF2A1, RFPL2, IFT38, MKKS, NODAL, CD36, CCL25, TMEM106B, MTNR1B, MMP2, HACD3, CHEK1, FOXJ1, BIN2, RAD51D, NKX6-1, CLU, WRAP53, ZEB2, HOXD4, IFNA5, WIPI1, KHDC3L, LRRTM3, RPL37, C5AR1, RIOX1, LIPT2, CLSTN3, GRIK2, FHL2, HTR1A, MRE11, TMEM25, PTGDS, ATP11C, GPX1, LIPM, FBXO8, NR4A3, JCAD, IL6ST, FASLG, OFD1, NEIL2, FSTL3, UGT1A1, SOX13, CACTIN, ARHGEF26, MAPK3, KIF2A, MDM2, PLD2, DDAH1, PAM, TFPI, DDR1, GRK2, WDR74, MATN1, CLPX, NAT8, VPS18, CAPZB, BRD1, RHPN2, CNOT2, PARP9, OR13C4, IFNA4, TAF11, CD3E, NF2, SLCO4A1, MYH9, TOB1, IFNA14, CCNT2, ZC3H12A, MEFV, RAC1, INSIG2, MAPT, PAF1, BMP10, NTRK1, EPHA1, SNCA, MYH7, KCNJ9, KCNK7, SEMA4F, LOC102724560, STMN1, PRKCD, CHMP2A, LAMP2, CRTAP, CDC42SE1, HP1BP3, ERC2, SHB, MAN2A1, OVOL2, SHLD1, SIRPA, PRDM1, UCHL1, BLTP1, SCRIB, ARHGDIA, SLC22A13, CNN2, COL1A1, CDC45, DEFB4A, MET, COX20, WNT10B, MMUT, GCH1, BRD9, DRC2, B3GAT3, CLPP, RFPL1, MYLK3, CRIPT, CTSS, CASP8AP2, AR, PYCARD, LEP, CCR3, SELENOM, XIAP, DKK1, JADE1, GALR2, SEMA4G, PTN, TOB2, S100A8, HLA-DQB1, CCR6, RSPO2, SCN1B, KCNS1, PIP5K1C, ITGA9, KCNIP2, IL11, C5, CRLF1, CHMP2B, HRG, CCND3, MSX2, CRYBB3, EEF1A1, RPP40, VILL, CX3CR1, INHBA, SDHB, E2F8, SLC46A2, TNF, CCNB1IP1, ADH1C, CNOT3, GHR, ERBIN, PKD1, SMG6, SEMA3E, GATA3, LGALS9, FKBP1B, MBOAT2, MED10, CEP97, BOD1, TBX2, ASAP3, METTL21C, ILK, SESN2, FOXP1, CLDN1, TAT, ULBP1, ODF2, DYSF, EPS8, IGSF9, TLE5, RBSN, BDKRB1, USP43, BBOX1, CTIF, PUS7, SLC25A38, IL17RD, GPAT4, C9orf72, BCL2L13, RAC3, ELANE, EIF2S1, NFIL3, CPLX3, DNAI2, PCK2, ME2, RIOK3, LDLR, DSG2, KDM4A, SPMIP6, IL22RA2, HBM, ERBB4, METTL6, SMARCD2, HNRNPU, FBXL2, CCL3L3, ATP5PF, GFI1, SCD, ZNF451, HSD17B4, CARD9, SH3RF1, NONO, EDN3, CRK, NRXN1, ATP10A, CYP11B2, RPS3A, SCN9A, RAB11FIP5, CCL3L1, NUMA1, FOS, GHSR, MOV10L1, TYMS, RCVRN, ARHGEF7, DLX5, PTCH1, CORO1B, B3GNT5, CPSF7, APPL1, SEC24A, NEURL1, NOS3, HSP90B1, LGALS1, IFIH1, ATP1A1, CPB2, SPNS2, INS, DCUN1D3, MTMR3, ELOVL5, SYNJ2BP, GDNF, PLBD2, H2AZ1, STAT6, DBT, FAM20B, HERC5, MYCBP2, DAPK2, LILRA4, CTDP1, CXCL10, CES1, PUM2, DRD1, ZP3, GCNT2, HTR1B, STAC, MIEN1, BBC3, HCN4, SLC6A20, VTI1A, FAM110C, NCKAP1, GMFB, CDH10, SLC6A4, CD40, DRC3, RIN3, PDE6B, FST, CCL14, CLK2, OTOS, KCNJ12, GALNT13, WASHC1, HEY1, HNRNPD, GATA4, SNAP23, HPS5, MCOLN1, USP37, NCK1, SLC25A21, TNK2, SERPINB13, EID2B, DEFA1B, CHFR, HES1, EXOSC4, RPS6KB1, GSK3B, CD84, VNN2, TYRP1, CSH2, CR1, BAP1, GNAQ, CHRNA5, NABP2, HLA-DRB4, PBRM1, MYO1F, SCFD1, PARK7, GDI1, PLEK, CABP2, DACT1, NFATC2, DCLK1, RBM22, ZBTB8A, SOCS4, FAM20A, NDUFA12, ATP6V0A4, SEC31A, PTX3, MAN1A2, JMJD6, PARP3, SDCCAG8, IDO2, NUP62, SCUBE1, SP2, AP2A1, KCNC2, STUB1, DNAI7, THBS1, PADI2, UNC13C, ZMYND8, DNHD1, POU4F2, RUVBL1, FCGR2B, NDUFB2, CALM3, MRPS7, SREBF1, PLEKHA8, DUSP12, INTU, CHRNB4, SLC30A10, BMP2, ZACN, PGLYRP1, IL26, CASP1, DDIT3, SOX2, FAM9A, CRHR1, USP54, BMP5, CDH4, NCLN, SLC2A6, SLC5A2, HOXC13, DIRAS3, CASQ2, MPHOSPH10, RASSF2, CITED1, USP8, SNAP25, NAXE, PRX, DLST, DPP4, SUMO4, FOXG1, GLI2, CD14, FBXW5, CIB2, DUS1L, MDK, OTUD5, RC3H2, KRT6A, OSCP1, PPP2R5A, CXCL1, LRRC8E, LGI4, RAB6B, F2RL1, KCNJ11, CRKL, DNAI3, EREG, TBX6, STX1B, RAB11B, CAPG, THOC5, LTF, IL20RB, TRIM28, MECP2, TSPO, MKNK1, TNIP1, IL6R, SYT12, IL10, DHX33, ATP2C2, ST3GAL1, IQSEC1, ATP1A2, TIMM8A, RAB14, MT-CO3, TGFB1, ZNF675, BAIAP2, EPAS1, DDI2, GBP1, ERCC1, RAB7B, MECOM, GHRHR, TMEM231, RFX6, SERPING1, RBM8A, FOLR2, FGF21, BRCA1, TIMELESS, GEN1, ZNF488, ELOB, COL5A1, PRKAA1, RHOA, SERPINF2, IL27RA, PRMT5, SPEM3, DHPS, PLIN5, PDK1, GM2A, KDR, SLC15A4, CGAS, PDGFRA, FBXO6, RPL23A, TERF2, CCN3, GRIN2A, STEAP4, UCN3, TOP2B, P2RX1, KRT80, CLCN6, COL16A1, HTR2C, AP4M1, LATS1, ELP6, ADCY10, TRIM56, GNA14, CEBPB, ONECUT1, GNG2, VAV1, MALT1, MAPK7, PLEC, COL28A1, CGNL1, PLXNB3, CAV3, MCM9, NEUROD1, CTSK, CLCN2, ONECUT2, NDUFB1, NDUFC2, GATA6, SVEP1, BCAS3, KRTAP12-2, LIX1L, FGF10, KIF26A, GAPDH, PHF14, CSRP1, SUN1, DCAF15, MFAP2, LSM5, GCNT1, JRK, HNF4A, MYL4, SPAG6, CLCN3, FGG, EPB41L3, NKX3-1, THOC1, PLSCR1, BTK, DAW1, SUN2, KCNQ3, MTO1, HMGB1, CXCL16, EML4, GRN, PARD6G, DMRT1, TREX1, SYNJ1, SCCPDH, DEGS1, SYT13, RGR, EPHA4, ITGB3, PCDHAC2, OR1A2, TRMT2A, METTL1, MUL1, CDC25C, RAP2B, ATP1A4, SOSTDC1, ATP5F1B, TSSC4, KIF25, GH1, MRPL30, SYF2, ARV1, MLLT10, ZBTB7A, BCL2L1, PRKCI, GRIN1, GNG5, ATP1B2, CCL19, PLEKHB2, HMOX1, HK3, GIP, KERA, OGT, EMP2, PRKAG2, SIRT6, MYH8, FKBP6, MCOLN3, CD1D, NR1H3, CORIN, FBXL17, DRD4, C10orf88, VRK1, OSR1, PTPN14, NKD1, LDB1, PPARA, ROCK2, HMX2, SPN, PINX1, NECTIN1, JPH1, ARHGAP45, NGRN, FAP, KCNJ4, AZU1, CELF4, RHOB, HNRNPR, CARTPT, ATR, CEND1, C8B, IFT80, GIMD1, LVRN, MAD2L1BP, SNAPC4, FGR, CACNG3, KCNV2, LPIN1, PPP1CA, NR4A1, OR13J1, MNS1, PHIP, IGF2BP3, RBM47, NOTCH1, EIF2S3, UBE3A, BCL2, ITPRIP, SLC26A8, FITM1, IFNL1, CALCOCO1, OSCAR, SLC38A5, SMARCE1, GNGT1, PPARG, SPIRE2, CFAP91, DDX3X, ELAPOR2, TGFB2, MMRN2, NFRKB, FOXH1, DNAJC2, RBBP4, CCDC87, UMODL1, NOB1, VPS35, TRPV3, ARSB, PCDH12, ASAH2, PRPF19, OTX1, SDE2, ARHGAP44, BBS1, SLC38A10, SCN4B, SOX9, AMDHD1, GABRR3, SEH1L, CTNNA3, PYM1, CAMSAP3, CCL2, CKAP2, BCAT1, GOLPH3L, EIF2AK3, KPNA1, DGKI, CDON, BMAL1, RGCC, KLF7, B3GNT2, FBXW8, SLC39A12, EIF2AK4, SPIN1, STAT5B, KCNE4, RNF6, BCAP31, PXN, NCF1, FAT4, POLQ, CNR1, NUP98, TRIM15, EIF2AK1, CISH, HNF1B, QRICH2, NEK11, TREM1, MRPS9, ODAM, DLG2, MBTPS2, DPEP2, PDGFD, FHDC1, HSPA1L, PKM, LAT2, MT-ATP6, SLC26A9, CYP7B1, DHX58, VIL1, NME5, GYG1, CLOCK, PIP4K2A, GAD1, PAICS, SLC12A5, HSD17B7, NRCAM, DNAJA1, SPIDR, SFRP1, CCDC181, PGLYRP3, DRC9, PLCB1, GALNT4, DDX49, CAMK2A, SPAST, OGA, CALB1, CYP1A1, PRKN, TRIP13, BSPH1, NTF3, IPO5, NAIP, MAP1S, CSNK2A2, CALR, BAD, MED12, FFAR3, GPD1, IGBP1, TAF9B, SNX10, MPP7, FBN2, SLMAP, FGFR3, DRD5, JAG2, LAMB2, GAS2, CFB, YOD1, CYP1B1, MMP3, STX11, HFE, GTF2H5, NPTX1, WFS1, FAM107A, SRSF12, OR2A25, ZNF277, IMPA2, TIAM1, CD4, SPRY4, SLC5A11, SCARB2, RPS3, KIF2C, ZFP36L1, TXK, MTHFD1, DTNA, MAP4K1, BATF, HIPK1, NPM1, TMEM98, SLC28A3, JAKMIP3, RICTOR, FCHSD2, SQSTM1, BACE1, MAGOH, CBR1, GRM5, ARPC4, PTEN, DISC1, ZGPAT, GBP2, TRAPPC14, GP2, RAB27A, ARF4, CDK10, DUSP16, PPP3R1, EEF2K, RAD54B, DPY19L1, NCKAP1L, COX7B2, SPTLC1, CHRM5, RAET1G, EPGN, CRACR2A, S100A7, MPP4, IL15RA, B3GALT1, MYO5B, HDGF, CHRNA1, OR1J1, GSG1L, DTL, TMEM64, LRRC7, ITGA6, SLC18A1, ATP5PO, ATAT1, MPO, BCL6, CHMP5, DBN1, KIT, SFRP2, SULT1A1, BTRC, RPL39, CYP3A7, TNFSF4, PPP1R2, FLNB, SLC25A17, ARHGAP11B, TBXA2R, PDE3A, CADPS, WNT4, PLK4, PSEN1, FZD3, GSTO1, CCNH, BCL11B, SACK1D, OPLAH, FMO1, CTC1, AKT2, GNGT2, BPTF, GALNT5, F8, LGI1, S100A9, OSBPL6, AQP11, BTN1A1, CUL7, PPT1, SNX5, SLC16A2, SLC2A12, LEO1, OPRD1, SLC39A10, CCL7, GBP3, P2RX7, ATP6V0C, KIF14, WNT5A, HCAR2, PDGFA, NCAPH, USP13, FER, FBN1, RASGRP1, LPAR1, SGF29, CDK12, CRY2, NF1, RELA, GRSF1, SOS1, CDC42BPG, HSPA8, PRAG1, IL4, SAMTOR, PDCD6IP, SALL1, WNK4, MFN2, BCL7B, MKS1, HTRA2, CBL, PLOD3, SKP2, GLI1, ARID1A, CLDN15, PRKAB2, TRRAP, GPNMB, TACR1, ARF3, LRRC10, CHD7, CDH12, SIRT1, WNT3A, CDK18, HMGA2, PRAP1, PINK1, KLHDC3, PPIF, SULF1, TRIM71, SOX12, DDX53, RPGRIP1L, SGCE, MLH1, NCAPD3, IL1A, IFNA6, TBXAS1, MAP4, CCN1, RGS4, WNT11, GNL1, PRSS57, TOMM40, FOXO3, ZNF703, PLK2, TTC19, UCHL5, TBX3, DLG4, PLA2G3, MGAT2, CD44, SLF1, CFAP69, ATP6V1G1, HDAC3, ERO1B, SHFL, SOD1, EXT1, RAB3A, RAB13, F2R, HOXA4, CXCL13, SEMA3F, TAOK3, CD8B, TNFSF11, REN, TNFRSF1B, SPTBN5, SFXN1, SEMA3A, NPR1, HERC2, ALG9, CRYZL2P-SEC16B, REV1, NSUN3, BSX, BRSK2, ATF1, DKC1, KCNE1, CAT, TEX14, LGALS9C, CDK5, SMARCA5, TRPC6, GPR183, JAK3, BIN3, GRM7, NRP1, GNPAT, S100A13, SPMIP4, NAF1, TRAPPC13, VAPA, STK11, HNRNPK, DPPA4, MARCHF5, ARHGAP33, DTX1, PEX5, RAD23B, SESN1, FLOT1, NRG1, RNF144B, LRIG1, TERT, CASP7, KIF4A, BRIP1, PSKH1, BDKRB2, RORA, DHRS2, PSMD14, CAMK4, NLE1, RACK1, SLC18A3, LPAR3, CCR2, CCN4, SLC38A3, GRIN3A, POLB, VTN, MFF, LIMS1, FNDC4, UTS2R, SPOCK2, SLC26A7, DPYSL5, PTK2B, FGD4, SNX30, CALHM4, SRF, SH2B3, MAN2B2, LIF, LRP4, H4C2, NMNAT1, PIM3, PLAAT3, METTL14, PLCG2, CCDC51, ASPH, NUDT16, VSIR, DPM3, CSF3, VPS37B, DSTN, IL24, HOMER1, PI16, GABRQ, PIGY, RPS9, ATP5F1C, LRRK2, GUCY2F, CDC16, RPLP0, CLIC4, GUCY1A1, B2M, SLC17A3, PEX14, CYB561D1, MIA3, CCN2, VAMP3, SOCS1, SULT1C4, MBD2, INPP5F, METTL3, GCC2, CDC20, TPM4, NBL1, KCNE5, BCKDK, YWHAB, SOCS5, CPQ, COL3A1, FYN, MFHAS1, POP5, C1QTNF12, RBP4, BAZ1B, DCC, FGF13, RGS19, CHP1, NMT2, NEIL1, ZBTB20, DTX3L, CDK3, TRPV2, AVIL, EDN1, CHRNB3, PAX6, GOSR2, SOX4, PABPN1, ERBB2, CHD3, MYOM2, MAPK13, IAPP, NDEL1, RAB3D, DMP1, IL13, ITGB2, KCNAB2, OSTN, FCGR2A, PFKL, TCAP, ORMDL1, ITGA3, NEK4, PACRG, CHCHD10, COMMD1, DENND1B, CEBPA, BEND6, SLC39A8, TFAP2A, KMT2A, CASP8, USP17L2, GDI2, DAPK1, IL2RB, DOC2B, FLT3, SIRT2, GDE1, SRR, CHMP6, CDK19, HLA-A, CDKN2D, CLEC4G, PF4V1, ATG16L1, CDK4, GABRA4, ESRP2, SNAPIN, MEF2C, MAG, BAX, STK36, DPPA3, PARP6, GBF1, AGAP2, GPR155, AMMECR1, PPTC7, CDK11B, CORO2B, NDUFS7, IFNA10, IL18R1, BEST4, OPN1SW, PCDHGC3, BHLHE41, EP300, SPHK1, DPYD, FGL1, HSP90AB1, DHRS3, GZMB, CPAP, SLC25A14, CACNB2, BOLA2B, CCNT1, SETD2, CD28, TMEM115, PARP1, YME1L1, ARPP19, ASAH1, CAPN2, GDF11, PPARD, TRIB1, DRAXIN, NPEPPS, CENPI, DVL2, DCTN1, IRS2, DLG3, DGAT1, SERPINB1, RGS16, HDAC10, ATP13A2, PEX13, KDM1B, MAP3K3, TOX2, ANXA1, PPIAL4E, UBQLN2, CDKL3, EMILIN1, CDC73, CD27, RIMS2, THRAP3, CEBPG, SELENOW, CCT2, LPCAT4, GAS6, DICER1, HLA-DRB3, KCTD4, EPN2, ELOVL2, OR8J3, NOG, CHGA, SELENON, GAL, CELF3, BLOC1S2, KHK, RAMP2, BRDT, TMED2, LMNB1, GSTM2, CTNNB1, CLPTM1, HELQ, CEP44, SCT, CASP3, PTPRK, FLT4, CCDC40, NLRP5, MAP10, TRMT2B, KNG1, CHMP1A, RALY, TOP3A, CHRM4, CYP19A1, RET, MARK1, MAP1B, HMGCS2, HLA-DRB1, CSGALNACT2, TAF5L, MYO9B, PDCD5, CACNB1, WHRN, TNFRSF21
